Paper: PMC11257061
Gene lists read by software from the paper's tables and supplementary files (Rummagene). Names were converted to human gene symbols, whatever the organism studied; row order is not kept.

Column: ac3c05018_si_001.pdf-2-Unnamed_1
Genes (16): AHSG, ASPH, BSG, CD44, CD74, CEACAM5, COL18A1, FBLN2, HSP90B1, ITIH2, LPA, LRP1, NID1, PRELP, PRKCSH, VCAN

Column: ac3c05018_si_001.pdf-3-Unnamed_1
Genes (10): ADAMTS13, CD248, COL12A1, CRELD2, MUC5B, MXRA5, NID2, OLFML2B, SORL1, VWA1
